Source: Rummagene, which extracts columns of genes from supplementary tables. Genes are given as human symbols even where the study used another organism, and not in the table's order.

Genes (150): ABI2, ACSM2A, ACSS3, ADAM21, ADH1B, AKR1C4, ALB, ALG10B, ALG13, ALK, ALPI, AMPH, APOL1, AREL1, ARHGAP44, ARHGAP45, ARHGEF12, ATP6V0D2, BIK, BRAF, C1QTNF7, CCDC158, CCDC171, CCNA2, CCNC, CDC27, CDH10, CDH8, CDK13, CELF1, CELF2, CEP63, CHI3L2, CIT, CNTN6, COL18A1, COL4A6, COL6A2, CPS1, CTDSPL2, CYP2C8, DLG2, DPYS, ECI2, ENPP1, EPS15, ERBB4, ERN2, ESRRG, EVC, FAM117A, FAM162A, FBXL17, FBXL7, FHDC1, FHOD3, FN1, FN3KRP, FNDC3B, FRAS1, FSTL5, GALNT16, GALNTL5, GNPDA1, GPC6, GRID2, GRM8, GYS2, H2BC5, HPSE2, HRG, IL12B, IL1RAP, IL2RA, IMPG1, ITPKC, KAT2A, KLHL6, KMT2C, LIN28B, LINGO2, LMBR1, LRFN2, LRP1B, LRRK1, MAML3, MASP2, MBNL1, MED23, MEIS3, MREG, MTREX, MYO10, MYOM1, NELL1, NKAIN2, NRG3, NRXN1, PARP9, PDE11A, PDE4B, PDE7A, PGF, PGGT1B, PHACTR4, PHC1, PIK3CB, PLCB1, PLD5, PLXNA4, PPM1H, PRKDC, PSMD12, PTPRJ, RAB5C, RAI1, RARA, RASSF4, RBP4, REDIC1, REPS1, RGN, SCAPER, SCML4, SEPTIN6, SESTD1, SFRP1, SLC2A13, SLMAP, SMAD1, SMAD5, SOS1, SOX5, SPON1, SSBP3, ST18, STX6, SV2C, TACC1, TAF2, TERT, TMEM117, TMEM132B, TMEM87A, USP33, XIRP2, ZBTB16, ZFP1, ZNF618, ZNF804B
Column: pgen.1003065.s006.xls-296_HBV_insertions_186_UISs-Unnamed_6
Caption: In the end, we identified 296 HBV DNA integrations (**Table S4**)  Summary of HBV targeted genes identified in HCC and adjacent tissues.(XLS)  Click here for additional data file

Genes (202): AADAT, ABI2, ACSM2A, ACSS3, ADH1B, ADRA2A, AEBP2, AKR1C4, ALB, ALG10B, ALG13, ALK, ALPI, AMPH, AOAH, APOL1, AREL1, ARHGAP44, ARHGAP45, ARHGEF12, ATP6V0D2, ATP8B1, BIK, BRAF, C1QTNF7, CAMK4, CCDC158, CCDC171, CCNA2, CCNC, CDC27, CDH10, CDH8, CDK13, CELF1, CELF2, CEP63, CHI3L2, CHRNA1, CIT, CNTN6, COL18A1, COL4A6, COL6A2, COX18, CPS1, CSF3R, CTDSPL2, CYP2C8, DLG2, DPYS, ECI2, ELOC, ENPP1, EPHB2, EPS15, ERBB4, ERN2, ESRRG, EVC, EXD2, FAM117A, FAM162A, FAM20A, FAM20C, FBXL17, FBXL7, FHDC1, FHOD3, FN1, FN3KRP, FNDC3B, FRAS1, FSTL5, GALNTL5, GNPDA1, GPC6, GRID2, GRM8, GYS2, H2BC5, HOMER3, HPSE2, HRG, IGF2BP1, IL12B, IL1RAP, IL2RA, IMPA1, IMPG1, ITPKC, KAT2A, KBTBD12, KLHL6, KMT2C, LHX8, LIN28B, LINGO2, LMBR1, LRCH1, LRFN2, LRMDA, LRP1B, LRRK1, MAML3, MASP2, MAST4, MBNL1, MED23, MEIS3, MEMO1, METTL2B, MICALL2, MKI67, MOB2, MREG, MTREX, MYO10, MYOM1, NANS, NECTIN3, NELL1, NKAIN2, NRG3, NRXN1, NRXN3, OR4F6, PAPPA, PARP9, PAX7, PDE11A, PDE4B, PDE7A, PGF, PGGT1B, PHACTR3, PHACTR4, PHC1, PIK3CB, PLCB1, PLD5, PLXNA4, PMP22, POMGNT2, PPM1H, PRKDC, PSMD12, PTPRJ, PXDNL, RAB5C, RAI1, RAP1B, RARA, RBFOX1, RBP4, REDIC1, REPS1, RGN, SCAPER, SCML4, SEPTIN6, SERBP1, SERPINI1, SESTD1, SETMAR, SFRP1, SH3BP5L, SIX3, SLC2A13, SLC45A1, SLMAP, SMAD1, SMAD5, SOS1, SOX5, SOX6, SPON1, SPP1, SSBP3, ST18, ST6GALNAC5, STC1, STX6, SV2C, TACC1, TAF2, TAGAP, TBCC, TERT, TMEM117, TMEM132B, TMEM87A, TSPYL5, USP33, USP6NL, UTS2, XIRP2, ZBTB16, ZFP1, ZNF217, ZNF618, ZNF804B
Column: pgen.1003065.s006.xls-296_HBV_insertions_186_UISs-Unnamed_7
Caption: In the end, we identified 296 HBV DNA integrations (**Table S4**)  Summary of HBV targeted genes identified in HCC and adjacent tissues.(XLS)  Click here for additional data file

Genes (8): ADH1B, CPS1, ESRRG, FN1, LRFN2, MYOM1, RAI1, TERT
Column: pgen.1003065.s006.xls-296_HBV_insertions_186_UISs-Unnamed_9
Caption: In the end, we identified 296 HBV DNA integrations (**Table S4**)  Summary of HBV targeted genes identified in HCC and adjacent tissues.(XLS)  Click here for additional data file

Genes (39): ABI2, ACSM2A, ACSS3, ADAM21, ADH1B, AKR1C4, ALB, ALG10B, ALG13, ALK, ALPI, AMPH, APOL1, ARHGEF12, ATP6V0D2, BIK, BRAF, C1QTNF7, CCDC158, CCDC171, CCNA2, CCNC, CDC27, CDH10, CDH8, CDK13, CELF1, CELF2, CEP63, CHI3L2, CIT, CNTN6, COL18A1, COL4A6, COL6A2, CPS1, CTDSPL2, REDIC1, SEPTIN6
Column: pgen.1003065.pdf-0-Gene_symbol

Genes (37): ARHGAP45, CYP2C8, DLG2, DPYS, ENPP1, EPS15, ERBB4, ERN2, ESRRG, EVC, FAM117A, FAM162A, FBXL17, FBXL7, FHDC1, FHOD3, FN1, FN3KRP, FNDC3B, FRAS1, FSTL5, GALNT16, GALNTL5, GNPDA1, GPC6, GRID2, GRM8, GYS2, H2BC5, HPSE2, HRG, IL12B, IL1RAP, IL2RA, IMPG1, ITPKC, KAT2A
Column: pgen.1003065.pdf-1-Gene_symbol

Genes (37): AREL1, ECI2, KLHL6, KMT2C, LIN28B, LINGO2, LMBR1, LRFN2, LRP1B, LRRK1, MAML3, MASP2, MBNL1, MED23, MEIS3, MREG, MYO10, MYOM1, NELL1, NKAIN2, NRG3, NRXN1, PARP9, PDE11A, PDE4B, PDE7A, PGF, PGGT1B, PHACTR4, PHC1, PIK3CB, PLCB1, PLD5, PLXNA4, PPM1H, PRKDC, PSMD12
Column: pgen.1003065.pdf-2-Gene_symbol

Genes (36): ARHGAP44, MTREX, PTPRJ, RAB5C, RAI1, RARA, RASSF4, RBP4, REPS1, RGN, SCAPER, SCML4, SESTD1, SFRP1, SLC2A13, SLMAP, SMAD1, SMAD5, SOS1, SOX5, SPON1, SSBP3, ST18, STX6, SV2C, TACC1, TAF2, TERT, TMEM117, TMEM132B, TMEM87A, USP33, XIRP2, ZBTB16, ZFP1, ZNF618
Column: pgen.1003065.pdf-3-Gene_symbol

Genes (6): ARHGEF12, CYP2C8, FN1, PHACTR4, PLXNA4, RBFOX1
Column: pgen.1003065.pdf-5-Gene

Genes (19): ADH1B, ARHGEF12, CCNE1, CPS1, CTDSPL2, CYP2C8, ESRRG, FN1, LRFN2, LRP1B, MYOM1, PHACTR4, PLXNA4, RAI1, RBFOX1, ROCK1, SENP5, SMAD5, TERT
Column: pgen.1003065.pdf-7-Gene_Symbol

Paper: PMC3516541
